Paper: PMC10063665 (part 7 of 9)
Gene lists read by software from the paper's tables and supplementary files (Rummagene). Names were converted to human gene symbols, whatever the organism studied; row order is not kept.

Column: 42003_2023_4683_MOESM7_ESM.xls-12-hg19_kgXref_geneSymbol
Caption: for those involved in neurodevelopment and neurodevelopmental and neurological disease (Fig. 1f, Supplementary Data **4**)  Supplementary Data 4
Genes (990): A2M, A2ML1, AAAS, AACS, ABCB9, ABCC9, ABCD2, ABTB3, ACACB, ACAD10, ACADS, ACKR5, ACRBP, ACSM4, ACSS3, ACTR6, ACVR1B, ACVRL1, ADAMTS20, ADCY6, ADGRD1, ADIPOR2, AEBP2, AGAP2, AICDA, AKAP3, ALDH1L2, ALDH2, ALG10, ALG10B, ALKBH2, ALX1, AMDHD1, AMHR2, AMIGO2, AMN1, ANAPC5, ANAPC7, ANHX, ANKLE2, ANKRD13A, ANKRD33, ANKRD52, ANKS1B, ANO2, ANO4, ANO6, ANP32D, APAF1, APOBEC1, APOF, APOLD1, APPL2, AQP2, AQP5, AQP6, ARF3, ARHGAP9, ARHGDIB, ARHGEF25, ARID2, ARL1, ARL6IP4, ARPC3, ART4, ASB8, ASCL1, ASCL4, ASIC1, ATF1, ATF7, ATF7IP, ATG101, ATN1, ATP23, ATP2A2, ATP2B1, ATP5F1B, ATP5MC2, ATP6V0A2, ATXN2, ATXN7L3B, AVIL, AVPR1A, B3GNT4, B4GALNT1, B4GALNT3, BAZ2A, BBS10, BCAT1, BCDIN3D, BCL2L14, BCL7A, BEST3, BHLHE41, BICD1, BICDL1, BIN2, BLOC1S1, BLTP3B, BMAL2, BORCS5, BRAP, BRI3BP, BTG1, C12orf42, C12orf43, C12orf56, C12orf57, C12orf60, C12orf71, C12orf75, C12orf76, C1QL4, C1R, C1RL, C1S, C2CD5, C3AR1, CABP1, CACNA1C, CACNA2D4, CACNB3, CALCOCO1, CAMKK2, CAND1, CAPRIN2, CAPS2, CAPZA3, CBX5, CCDC184, CCDC38, CCDC59, CCDC60, CCDC62, CCDC63, CCDC77, CCDC91, CCDC92, CCER1, CCND2, CCNT1, CCT2, CD163, CD163L1, CD27, CD4, CD63, CD69, CD9, CDCA3, CDK17, CDK2, CDK2AP1, CDK4, CDKN1B, CELA1, CEP290, CEP83, CERS5, CFAP251, CFAP54, CFAP73, CHD4, CHFR, CHPT1, CHST11, CIT, CKAP4, CLEC12A, CLEC12B, CLEC1A, CLEC1B, CLEC2A, CLEC2B, CLEC2D, CLEC4A, CLEC4C, CLEC4D, CLEC4E, CLEC6A, CLEC7A, CLEC9A, CLIP1, CLSTN3, CMAS, CMKLR1, CNOT2, CNPY2, CNTN1, COL2A1, COPS7A, COPZ1, COQ10A, COQ5, CORO1C, COX14, COX6A1, COXFA4L2, CPM, CPNE8, CPSF6, CRACR2A, CRADD, CREBL2, CRY1, CS, CSAD, CSRNP2, CSRP2, CTDSP2, CUX2, CYP27B1, DAO, DAZAP2, DBX2, DCD, DCN, DCP1B, DCTN2, DDIT3, DDN, DDX11, DDX23, DDX47, DDX51, DDX54, DDX55, DENND5B, DENR, DEPDC4, DERA, DGKA, DHH, DHX37, DIABLO, DIP2B, DNAH10, DNAI7, DNAJC14, DNAJC22, DNM1L, DPPA3, DPY19L2, DRAM1, DRC10, DRC2, DTX1, DTX3, DUSP16, DUSP6, DYNLL1, DYRK2, DYRK4, E2F7, EEA1, EEF1AKMT3, EID3, EIF2B1, EIF4B, ELK3, EMG1, EMP1, ENDOU, ENO2, EP400, EPS8, EPYC, ERBB3, ERC1, ERGIC2, ERP27, ERP29, ESPL1, ESYT1, ETFBKMT, ETFRF1, ETNK1, ETV6, FAABTP, FAIM2, FAM186A, FAM186B, FAM216A, FAM222A, FAM234B, FAM90A1, FAR2, FBRSL1, FBXL14, FBXO21, FBXW8, FERRY3, FGD4, FGD6, FGF23, FGF6, FGFR1OP2, FICD, FIGNL2, FKBP11, FKBP4, FMNL3, FOXJ2, FOXM1, FOXN4, FRS2, FZD10, GABARAPL1, GALNT4, GALNT6, GALNT8, GALNT9, GAPDH, GARIN6, GAS2L3, GATC, GCN1, GDF11, GDF3, GIT2, GLI1, GLIPR1, GLIPR1L1, GLIPR1L2, GLS2, GLT1D1, GLT8D2, GLTP, GNB3, GNPTAB, GNS, GOLGA3, GOLT1B, GPD1, GPN3, GPR162, GPR19, GPR84, GPRC5A, GPRC5D, GRIN2B, GRIP1, GSG1, GTF2H3, GTSF1, GUCY2C, GXYLT1, GYS2, H1-7, H2AJ, H3-5, H4C16, HAL, HCAR1, HCAR2, HCAR3, HCFC2, HDAC7, HEBP1, HECTD4, HELB, HIGD1C, HIP1R, HMGA2, HNF1A, HNRNPA1, HOXC10, HOXC11, HOXC12, HOXC13, HOXC4, HOXC5, HOXC6, HOXC8, HOXC9, HPD, HRK, HSD17B6, HSP90B1, HSPB8, HVCN1, IAPP, IFFO1, IFNG, IFT81, IGF1, IGFBP6, IKBIP, IKZF4, IL22, IL23A, IL26, IL31, ING4, INHBC, INHBE, INTS13, IPO8, IQSEC3, IRAG2, IRAK3, IRAK4, ISCU, ITFG2, ITGA5, ITGA7, ITGB7, ITPR2, KANSL2, KCNA1, KCNA5, KCNA6, KCNC2, KCNH3, KCNJ8, KCNMB4, KCTD10, KDM2B, KDM5A, KERA, KICS2, KIF21A, KIF5A, KITLG, KLHL42, KLRB1, KLRC1, KLRC2, KLRC3, KLRC4, KLRC4-KLRK1, KLRD1, KLRF1, KLRF2, KLRG1, KLRK1, KMT2D, KMT5A, KNTC1, KRAS, KRR1, KRT1, KRT18, KRT2, KRT3, KRT4, KRT5, KRT6A, KRT6B, KRT6C, KRT7, KRT71, KRT72, KRT73, KRT74, KRT75, KRT76, KRT77, KRT78, KRT79, KRT8, KRT80, KRT81, KRT82, KRT83, KRT84, KRT85, KRT86, KSR2, LACRT, LAG3, LALBA, LARP4, LDHB, LEMD3, LETMD1, LGR5, LHX5, LIMA1, LIN7A, LLPH, LMBR1L, LMNTD1, LMO3, LPAR5, LPCAT3, LRCOL1, LRIG3, LRP1, LRP6, LRRC10, LRRC23, LRRC43, LRRIQ1, LRRK2, LRTM2, LTA4H, LTBR, LUM, LYLDT1, LYZ, M6PR, MAGOHB, MANSC1, MANSC4, MAP1LC3B2, MAP3K12, MAPKAPK5, MBD6, MCRS1, MDM2, MED13L, MED21, METAP2, METTL1, METTL25, MFAP5, MGAT4C, MGP, MGST1, MIP, MLEC, MLF2, MLXIP, MMAB, MMP17, MMP19, MON2, MORN3, MPHOSPH9, MRPL42, MRPL51, MRPS35, MSI1, MSRB3, MTERF2, MTRFR, MUC19, MUCL1, MVK, MYBPC1, MYF5, MYF6, MYG1, MYL2, MYL6, MYL6B, MYO1A, MYO1H, MYRFL, NAA25, NAB2, NABP2, NACA, NANOG, NANOGNB, NANOGP8, NAP1L1, NAV3, NCAPD2, NCKAP1L, NCKAP5L, NCOR2, NDUFA12, NDUFA9, NECAP1, NEDD1, NELL2, NEMP1, NEUROD4, NFE2, NFYB, NINJ2, NOC4L, NOP2, NOPCHAP1, NOS1, NPFF, NR1H4, NR2C1, NR4A1, NRIP2, NT5DC3, NTF3, NTN4, NTS, NUAK1, NUDT4, NUP107, NUP37, NXPH4, OAS1, OAS2, OAS3, OASL, OGFOD2, OLR1, OR10A7, OR10AD1, OR10P1, OR2AP1, OR6C1, OR6C2, OR6C3, OR6C4, OR6C6, OR6C65, OR6C68, OR6C70, OR6C74, OR6C75, OR6C76, OR8S1, OR9K2, ORAI1, ORMDL2, OS9, OSBPL8, OTOGL, OVCH1, P2RX2, P2RX4, P2RX7, P3H3, PA2G4, PAH, PAN2, PARP11, PARPBP, PAWR, PCBP2, PCED1B, PDE1B, PDE3A, PDE6H, PDZRN4, PEBP1, PEX5, PFDN5, PFKM, PGAM5, PHB2, PHC1, PHETA1, PHLDA1, PIANP, PIK3C2G, PIP4K2C, PITPNM2, PIWIL1, PKP2, PLA2G1B, PLBD1, PLBD2, PLCZ1, PLEKHA5, PLEKHG6, PLEKHG7, PLXNC1, PMCH, PMEL, POC1B, POC1B-GALNT4, POLE, POLR3B, POP5, POU6F1, PPFIA2, PPFIBP1, PPHLN1, PPM1H, PPP1CC, PPP1R12A, PPP1R1A, PPTC7, PRB1, PRB2, PRB3, PRB4, PRDM4, PRH1, PRH2, PRICKLE1, PRIM1, PRKAB1, PRKAG1, PRMT8, PRPF40B, PRPH, PRR13, PRR4, PSMD9, PTGES3, PTHLH, PTMS, PTPN11, PTPN6, PTPRB, PTPRO, PTPRQ, PTPRR, PUS1, PUS7L, PWP1, PXMP2, PXN, PYM1, PYROXD1, PZP, R3HDM2, RAB21, RAB35, RAB3IP, RAB5B, RACGAP1, RAD51AP1, RAD52, RAD9B, RAN, RAP1B, RAPGEF3, RARG, RASAL1, RASSF3, RASSF8, RASSF9, RBM19, RBMS2, RBP5, RDH16, RDH5, RECQL, REDIC1, REP15, RERG, RERGL, RESF1, RFC5, RFLNA, RFX4, RHEBL1, RHNO1, RHOF, RIC8B, RILPL1, RILPL2, RIMBP2, RIMKLB, RITA1, RLIG1, RND1, RNF10, RNF34, RNF41, RNFT2, RPAP3, RPH3A, RPL41, RPL6, RPLP0, RPS26, RSRC2, RXYLT1, SARNP, SART3, SAXO6, SBNO1, SCAF11, SCARB1, SCN8A, SCNN1A, SCYL2, SDR9C7, SDS, SDSL, SELPLG, SENP1, SETD1B, SFSWAP, SH2B3, SHMT2, SINHCAF, SIRT4, SLC11A2, SLC15A4, SLC15A5, SLC16A7, SLC17A8, SLC25A3, SLC2A13, SLC2A14, SLC2A3, SLC35E3, SLC38A1, SLC38A2, SLC38A4, SLC39A5, SLC41A2, SLC48A1, SLC4A8, SLC5A8, SLC61A1, SLC6A12, SLC6A13, SLC6A15, SLC8B1, SLCO1A2, SLCO1B1, SLCO1B3, SLCO1C1, SMAGP, SMARCC2, SMARCD1, SMCO2, SMCO3, SMUG1, SNRNP35, SNRPF, SOAT2, SOCS2, SOX5, SP1, SP7, SPATS2, SPIC, SPMIP11, SPPL3, SPRING1, SPRYD3, SPRYD4, SPSB2, SPX, SRGAP1, SRRM4, SRSF9, SSH1, SSPN, ST8SIA1, STAB2, STAC3, STAT2, STAT6, STK38L, STRAP, STX2, STYK1, SUDS3, SUOX, SVOP, SYCP3, SYT1, SYT10, TAC3, TAFA2, TAMALIN, TAOK3, TAPBPL, TARBP2, TAS2R10, TAS2R13, TAS2R14, TAS2R19, TAS2R20, TAS2R30, TAS2R31, TAS2R42, TAS2R43, TAS2R46, TAS2R50, TAS2R7, TAS2R8, TAS2R9, TBC1D15, TBC1D30, TBK1, TBX3, TBX5, TCHP, TCP11L2, TCTN1, TCTN2, TDG, TEAD4, TESC, TESPA1, TFCP2, THAP2, TIGAR, TIMELESS, TM7SF3, TMBIM4, TMBIM6, TMCC3, TMED2, TMEM106C, TMEM116, TMEM117, TMEM119, TMEM120B, TMEM132B, TMEM132C, TMEM132D, TMEM233, TMEM263, TMEM52B, TMPO, TMPRSS12, TMT1A, TMT1B, TMTC1, TMTC2, TMTC3, TNFRSF1A, TNS2, TPCN1, TPH2, TPI1, TRAFD1, TRHDE, TRIAP1, TROAP, TRPV4, TSFM, TSPAN11, TSPAN19, TSPAN31, TSPAN8, TSPAN9, TUBA1A, TUBA1B, TUBA1C, TULP3, TWF1, TXNRD1, UBC, UBE2N, UBE3B, ULK1, UNC119B, UNG, UQCC6, USP15, USP30, USP44, USP5, UTP20, VAMP1, VDR, VEZT, VPS29, VPS33A, VPS37B, VSIG10, VWF, WASHC3, WASHC4, WBP11, WIF1, WNK1, WNT1, WNT10B, WNT5B, WSB2, WSCD2, XPOT, YAF2, YARS2, YBX3, YEATS4, ZBTB39, ZC3H10, ZC3H11D, ZCCHC8, ZCRB1, ZDHHC17, ZFC3H1, ZNF10, ZNF140, ZNF26, ZNF268, ZNF384, ZNF385A, ZNF605, ZNF641, ZNF664, ZNF705A, ZNF740, ZNF84, ZNF891

Column: 42003_2023_4683_MOESM7_ESM.xls-Chr13-f_Gene_ID
Caption: for those involved in neurodevelopment and neurodevelopmental and neurological disease (Fig. 1f, Supplementary Data **4**)  Supplementary Data 4
Genes (35): AKAP11, ATP8A2, CAB39L, COG3, CSNK1A1L, DCLK1, DNAJC3, ELF1, ENOX1, EPSTI1, GPR12, KATNAL1, KLF5, KPNA3, LCP1, MRPL57, NEK5, PDS5B, PHF11, PSPC1, RAB20, RAP2A, RCBTB1, RUBCNL, SLC46A3, SLITRK5, SPRY2, STARD13, TMTC4, UFM1, UGGT2, UTP14C, VWA8, WASF3, ZDHHC20

Column: 42003_2023_4683_MOESM7_ESM.xls-Chr13-l_Gene_ID
Caption: for those involved in neurodevelopment and neurodevelopmental and neurological disease (Fig. 1f, Supplementary Data **4**)  Supplementary Data 4
Genes (35): ARL11, ATP11A, ATP8A2, C13orf42, CCDC122, DNAJC15, ERICH6B, GPR12, GPR18, IPO5, IRS2, KCTD12, KLF12, LRCH1, LRRC63, MICU2, MTUS2, NALCN, NAXD, NBEA, NEK3, NEK5, PABPC3, PCDH8, RCBTB1, SETDB2, SLAIN1, SLITRK1, TDRD3, TMTC4, TNFSF11, UGGT2, USP12, VWA8, ZMYM5

Column: 42003_2023_4683_MOESM7_ESM.xls-13-hg19_kgXref_geneSymbol
Caption: for those involved in neurodevelopment and neurodevelopmental and neurological disease (Fig. 1f, Supplementary Data **4**)  Supplementary Data 4
Genes (308): ABCC4, ABHD13, ACOD1, ADPRHL1, AKAP11, ALG11, ALG5, ALOX5AP, AMER2, ANKRD10, ARGLU1, ARHGEF7, ARL11, ATP11A, ATP12A, ATP4B, ATP7B, ATP8A2, B3GLCT, BIVM, BIVM-ERCC5, BORA, BRCA2, C13orf42, C1QTNF9, C1QTNF9B, CAB39L, CARS2, CBY2, CCDC122, CCDC169, CCDC169-SOHLH2, CCDC70, CCNA1, CDADC1, CDC16, CDK8, CDX2, CHAMP1, CKAP2, CLDN10, CLN5, CLYBL, CNMD, COG3, COG6, COL4A1, COL4A2, COMMD6, CPAP, CPB2, CRYL1, CSNK1A1L, CUL4A, CYSLTR2, DACH1, DAOA, DCLK1, DCT, DCUN1D2, DGKH, DHRS12, DIAPH3, DIS3, DLEU7, DNAJC15, DNAJC3, DOCK9, DZIP1, EBPL, EDNRB, EEF1AKMT1, EFNB2, ELF1, ENOX1, EPSTI1, ERCC5, ERICH6B, ESD, EXOSC8, F10, F7, FAM124A, FAM216B, FARP1, FBXL3, FGF14, FGF9, FLT1, FLT3, FNDC3A, FOXO1, FREM2, FRY, GAS6, GGACT, GJA3, GJB2, GJB6, GPALPP1, GPC5, GPC6, GPR12, GPR18, GPR180, GPR183, GRK1, GRTP1, GSX1, GTF2F2, GTF3A, HMGB1, HNRNPA1L2, HS6ST3, HSPH1, HTR2A, IFT88, IL17D, ING1, INTS6, IPO5, IRS2, ITGBL1, ITM2B, KATNAL1, KBTBD6, KBTBD7, KCNRG, KCTD12, KCTD4, KL, KLF12, KLF5, KLHL1, KPNA3, LACC1, LAMP1, LATS2, LCP1, LHFPL6, LIG4, LMO7, LNX2, LOC647264, LPAR6, LRCH1, LRRC63, LRTM3, MBNL2, MCF2L, MED4, MEDAG, METTL21C, MICU2, MIPEP, MLNR, MPHOSPH8, MRPL57, MRPS31, MTIF3, MTMR6, MTRF1, MTUS2, MYCBP2, MYO16, MZT1, N4BP2L1, N4BP2L2, NAA16, NALCN, NALF1, NAXD, NBEA, NDFIP2, NEK3, NEK5, NHLRC3, NUDT15, NUFIP1, NUP58, OBI1, OLFM4, OXGR1, PABPC3, PAN3, PARP4, PCCA, PCDH17, PCDH20, PCDH8, PCDH9, PCID2, PDS5B, PDX1, PHF11, PIBF1, POGLUT2, POLR1D, POMP, POSTN, POU4F1, PROSER1, PROZ, PRR20B, PRR20D, PRR20E, PSPC1, RAB20, RAP2A, RASA3, RASL11A, RB1, RBM26, RCBTB1, RCBTB2, RFC3, RFXAP, RGCC, RNASEH2B, RNF113B, RNF17, RNF6, RPL21, RUBCNL, RXFP2, SACS, SAP18, SCEL, SERP2, SERPINE3, SERTM1, SETDB2, SGCG, SHISA2, SIAH3, SKA3, SLAIN1, SLC10A2, SLC15A1, SLC25A15, SLC25A30, SLC46A3, SLC7A1, SLC9D1, SLITRK1, SLITRK5, SLITRK6, SMAD9, SOHLH2, SOX1, SOX21, SPACA7, SPART, SPATA13, SPRY2, SPRYD7, STARD13, STK24, STOML3, SUCLA2, SUGT1, SUPT20H, TBC1D4, TDRD3, TEX26, TEX29, TEX30, TFDP1, TGDS, THSD1, TM9SF2, TMEM255B, TMEM272, TMTC4, TNFRSF19, TNFSF11, TNFSF13B, TPP2, TPT1, TPTE2, TRIM13, TRPC4, TSC22D1, TUBA3C, TUBGCP3, UBAC2, UBL3, UCHL3, UFM1, UGGT2, UPF3A, URAD, USP12, USPL1, UTP14C, VPS36, VWA8, WASF3, WBP4, WDFY2, XPO4, ZAR1L, ZC3H13, ZDHHC20, ZIC2, ZIC5, ZMYM2, ZMYM5

Column: 42003_2023_4683_MOESM7_ESM.xls-Chr14-f_Gene_ID
Caption: for those involved in neurodevelopment and neurodevelopmental and neurological disease (Fig. 1f, Supplementary Data **4**)  Supplementary Data 4
Genes (56): ABHD4, ADCK1, ANGEL1, AP5M1, ARHGAP5, ATP6V1D, BMP4, BRMS1L, CPSF2, DEGS2, DHRS2, EGLN3, FLRT2, FSCB, GPHN, GPR132, GPR33, KCNH5, KIAA0586, KLHL33, LRFN5, LRRC74A, MIA2, MIPOL1, MIS18BP1, NEMF, NOXRED1, OR11G2, OR4E2, OR4N2, OR5AU1, PCNX1, PNP, PPP4R3A, PRORP, PSEN1, PYGL, RALGAPA1, RCOR1, RGS6, RNASE10, SGPP1, SMOC1, SNW1, SPTSSA, SRP54, STON2, STXBP6, SYNE2, TBPL2, TECPR2, TRD, TTC5, TTLL5, WARS1, WDR20

Column: 42003_2023_4683_MOESM7_ESM.xls-Chr14-l_Gene_ID
Caption: for those involved in neurodevelopment and neurodevelopmental and neurological disease (Fig. 1f, Supplementary Data **4**)  Supplementary Data 4
Genes (52): ADAM20, ANKRD9, BRMS1L, CCNB1IP1, CDKN3, CEBPE, CEP128, CHGA, DAAM1, DACT1, DORIP1, DTD2, EAPP, EIF2S1, FAM177A1, FBXO33, FOXA1, FRMD6, GPHN, GSC, HOMEZ, IRF2BPL, JAG2, LRFN5, LRRC74A, NAA30, NRXN3, NUBPL, OR11H6, OR4K2, OSGEP, OXA1L, PAPLN, PSMA6, RGS6, RHOJ, RNASE10, SEL1L, SLC24A4, SLC8A3, SPTSSA, STON2, SYNE2, TGFB3, TRA, TRAF3, TRIM9, VASH1, VIPAS39, WARS1, WDR89, YY1

Column: 42003_2023_4683_MOESM7_ESM.xls-14-hg19_kgXref_geneSymbol
Caption: for those involved in neurodevelopment and neurodevelopmental and neurological disease (Fig. 1f, Supplementary Data **4**)  Supplementary Data 4
Genes (590): ABCD4, ABHD12B, ABHD4, ACIN1, ACOT1, ACOT2, ACOT4, ACOT6, ACTN1, ACTR10, ACYP1, ADAM20, ADAM21, ADCK1, ADCY4, ADSS1, AHNAK2, AHSA1, AJUBA, AK7, AKAP5, AKAP6, AKT1, ALDH6A1, ALKBH1, AMN, ANG, ANGEL1, ANKRD9, AP1G2, AP4S1, AP5M1, APEX1, AREL1, ARF6, ARG2, ARHGAP5, ARHGEF40, ARID4A, ARMH4, ASB2, ASPG, ATG14, ATG2B, ATL1, ATP5MJ, ATP6V1D, ATXN3, BAG5, BATF, BAZ1A, BBOF1, BCL11B, BCL2L2, BCL2L2-PABPN1, BDKRB1, BDKRB2, BEGAIN, BMP4, BRF1, BRMS1L, BTBD6, BTBD7, C14orf119, C14orf132, C14orf180, C14orf39, C14orf93, CALM1, CARMIL3, CATSPERB, CBLN3, CCDC175, CCDC177, CCDC196, CCDC197, CCDC198, CCDC85C, CCDC88C, CCNB1IP1, CCNK, CDC42BPB, CDC50B, CDCA4, CDH24, CDKL1, CDKN3, CEBPE, CEP128, CEP170B, CFL2, CGRRF1, CHD8, CHGA, CHMP4A, CHURC1, CHURC1-FNTB, CIDEB, CINP, CIPC, CKB, CLBA1, CLEC14A, CLMN, CMA1, CMTM5, CNIH1, COA8, COCH, COQ6, COX16, COX8C, CPNE6, CPSF2, CRIP1, CRIP2, CTSG, CYP46A1, DAAM1, DACT1, DAD1, DCAF11, DCAF4, DCAF5, DDHD1, DDX24, DEGS2, DGLUCY, DHRS1, DHRS2, DHRS4, DHRS4L2, DHRS7, DICER1, DIO2, DIO3, DLGAP5, DLK1, DLST, DMAC2L, DNAAF2, DNAL1, DORIP1, DPF3, DPPA3, DTD2, DYNC1H1, EAPP, EDDM3A, EDDM3B, EFCAB11, EFS, EGLN3, EIF2B2, EIF2S1, EIF5, EMC9, EML1, EML5, ENTPD5, ERG28, ERH, ERO1A, ESR2, ESRRB, EVL, EXD2, EXOC3L4, EXOC5, FAM161B, FAM177A1, FAM181A, FANCM, FBLN5, FBXO33, FBXO34, FCF1, FERMT2, FITM1, FKBP3, FLRT2, FLVCR2, FNTB, FOS, FOXA1, FOXG1, FOXN3, FRMD6, FSCB, FUT8, G2E3, GALC, GALNT16, GARIN2, GCH1, GEMIN2, GLRX5, GMFB, GMPR2, GNG2, GNPNAT1, GOLGA5, GON7, GPATCH2L, GPHB5, GPHN, GPR132, GPR135, GPR137C, GPR33, GPR65, GPR68, GPX2, GSC, GSKIP, GSTZ1, GTF2A1, GZMB, GZMH, HAUS4, HEATR4, HEATR5A, HECTD1, HHIPL1, HIF1A, HNRNPC, HOMEZ, HSP90AA1, HSPA2, IFI27, IFI27L1, IFI27L2, IFT43, IL25, INF2, INSM2, IPO4, IRF2BPL, IRF9, ISCA2, ISM2, ITPK1, JAG2, JDP2, JKAMP, JPH4, KCNH5, KCNK10, KCNK13, KHNYN, KIAA0586, KIF26A, KLC1, KLHDC1, KLHDC2, KLHL28, KLHL33, KTN1, L2HGDH, L3HYPDH, LGALS3, LGMN, LIN52, LRFN5, LRP10, LRR1, LRRC74A, LRRC9, LTB4R, LTB4R2, LTBP2, LYSET, MAP3K9, MAP4K5, MAPK1IP1L, MARK3, MAX, MBIP, MDGA2, MDP1, MED6, METTL17, METTL3, MGAT2, MIA2, MIDEAS, MIPOL1, MIS18BP1, MLH3, MMP14, MNAT1, MOAP1, MOK, MRPL52, MTA1, MTHFD1, MYH6, MYH7, NAA30, NCOR2, NDRG2, NDUFB1, NEDD8, NEDD8-MDP1, NEK9, NEMF, NFATC4, NFKBIA, NGB, NGDN, NID2, NIN, NKX2-1, NKX2-8, NOP9, NOVA1, NOXRED1, NPAS3, NPC2, NRDE2, NRL, NRXN3, NUBPL, NUDT14, NUMB, NYNRIN, OR10G2, OR10G3, OR11G2, OR11H12, OR11H2, OR11H4, OR11H6, OR4E2, OR4K1, OR4K13, OR4K14, OR4K15, OR4K17, OR4K2, OR4K5, OR4L1, OR4M1, OR4N2, OR4N5, OR4Q3, OR5AU1, OR6S1, OSGEP, OTUB2, OTX2, OXA1L, PABPN1, PACS2, PALS1, PAPLN, PAPOLA, PARP2, PAX9, PCK2, PCNX1, PCNX4, PELI2, PGF, PIGH, PIP4P1, PLD4, PLEK2, PLEKHD1, PLEKHG3, PLEKHH1, PNMA1, PNN, PNP, POLE2, POMT2, POTEG, POTEM, PPM1A, PPP1R13B, PPP1R36, PPP1R3E, PPP2R3C, PPP2R5C, PPP2R5E, PPP4R3A, PPP4R4, PRIMA1, PRKCH, PRKD1, PRMT5, PRORP, PROX2, PRPF39, PSEN1, PSMA3, PSMA6, PSMB11, PSMB5, PSMC1, PSMC6, PSME1, PSME2, PTGDR, PTGER2, PTGR2, PTPN21, PYGL, RAB15, RAB2B, RABGGTA, RAD51B, RALGAPA1, RBM23, RBM25, RCOR1, RD3L, RDH11, RDH12, REC8, REM2, RGS6, RHOJ, RIN3, RIOX1, RIPK3, RNASE1, RNASE10, RNASE11, RNASE12, RNASE13, RNASE2, RNASE3, RNASE4, RNASE6, RNASE7, RNASE8, RNASE9, RNF31, RPGRIP1, RPL10L, RPL36AL, RPS29, RPS6KA5, RPS6KL1, RTL1, RTN1, RTRAF, SALL2, SAMD15, SAMD4A, SAV1, SCFD1, SDR39U1, SEC23A, SEL1L, SERPINA1, SERPINA10, SERPINA11, SERPINA12, SERPINA3, SERPINA4, SERPINA5, SERPINA6, SERPINA9, SETD3, SGPP1, SIPA1L1, SIVA1, SIX1, SIX4, SIX6, SLC10A1, SLC22A17, SLC24A4, SLC25A21, SLC25A29, SLC25A47, SLC35F4, SLC38A6, SLC39A2, SLC39A9, SLC7A7, SLC7A8, SLC8A3, SLIRP, SMOC1, SNAPC1, SNW1, SNX6, SOCS4, SOS2, SPATA7, SPTB, SPTLC2, SPTSSA, SRP54, SRSF5, SSTR1, STON2, STRN3, STXBP6, STYX, SUPT16H, SUSD6, SYNDIG1L, SYNE2, SYNE3, SYNJ2BP, SYNJ2BP-COX16, SYT16, TBPL2, TC2N, TCL1A, TCL1B, TDP1, TDRD9, TECPR2, TEDC1, TEP1, TEX22, TGFB3, TGM1, THTPA, TIMM9, TINF2, TM9SF1, TMED10, TMED8, TMEM121, TMEM179, TMEM229B, TMEM253, TMEM260, TMEM63C, TMX1, TNFAIP2, TOGARAM1, TOMM20L, TOX4, TPPP2, TRA, TRAF3, TRAPPC6B, TRD, TRIM9, TRIP11, TRMT5, TRMT61A, TSHR, TSSK4, TTC5, TTC6, TTC7B, TTC8, TTC9, TTLL5, TUNAR, TXNDC16, UBR7, UNC79, VASH1, VCPKMT, VIPAS39, VRK1, VRTN, VSX2, VTI1B, WARS1, WDHD1, WDR20, WDR25, WDR89, XRCC3, YLPM1, YY1, ZBTB1, ZBTB25, ZBTB42, ZC2HC1C, ZC3H14, ZDHHC22, ZFHX2, ZFP36L1, ZFYVE1, ZFYVE21, ZFYVE26, ZNF219, ZNF410, ZNF839

Column: 42003_2023_4683_MOESM7_ESM.xls-Chr15-f_Gene_ID
Caption: for those involved in neurodevelopment and neurodevelopmental and neurological disease (Fig. 1f, Supplementary Data **4**)  Supplementary Data 4
Genes (53): ABHD2, ANXA2, AQR, ARNT2, ATP8B4, C15orf40, C2CD4B, CLN6, CYP1A1, DET1, DNAAF4, DUSP1, EHD4, FAM174B, FANCI, FGF7, GABRG3, GOLGA6L7, GPR176, HYKK, KNL1, LRRC49, MFGE8, MGA, MNS1, MYO5A, MYO9A, NOX5, NUSAP1, OCA2, OIP5, PIAS1, PTPN11, PTPN12, PTPN13, PTPN14, PTPN9, RAB27A, RFX7, SCAMP2, SCAPER, SEC11A, SLC28A2, SQOR, STARD9, THSD4, TLN2, TMEM62, TMOD3, TRPM1, UBR1, UNC13C, ZNF770

Column: 42003_2023_4683_MOESM7_ESM.xls-Chr15-l_Gene_ID
Caption: for those involved in neurodevelopment and neurodevelopmental and neurological disease (Fig. 1f, Supplementary Data **4**)  Supplementary Data 4
Genes (47): ABHD17C, ABHD2, APBA2, ARPP19, C15orf40, CALML4, CCNDBP1, CYP1A2, DTWD1, EIF2AK4, FEM1B, GATM, HERC2, IGF1R, LACTB, MGA, MPI, MYO5A, NDUFAF1, NEO1, NOX5, NR2E3, NUSAP1, OCA2, PIF1, PIGBOS1, PLA2G4E, POLG, PSMA4, RCN2, RLBP1, RSL24D1, SEMA6D, SENP8, SLC27A2, SNUPN, SPESP1, STARD9, TEX9, THAP10, TLN2, TMEM202, TMEM62, UBR1, ZNF592, ZNF710, ZNF770

Column: 42003_2023_4683_MOESM7_ESM.xls-Chr16-f_Gene_ID
Caption: for those involved in neurodevelopment and neurodevelopmental and neurological disease (Fig. 1f, Supplementary Data **4**)  Supplementary Data 4
Genes (51): ABAT, AKTIP, AQP8, CES5A, CLEC18C, CNTNAP4, COX4I1, DNAJA2, EEF2KMT, EIF3C, EIF3CL, FAM234A, FANCA, GFOD2, GINS3, ITFG1, ITGAX, KLHDC4, LAT, MAF, MAPK3, NDUFAB1, NFATC3, NPIPB7, NUP93, ORC6, PARN, PGP, PRKCB, PRM1, PRSS36, PRSS41, RAB11FIP3, RBBP6, RBFOX1, RPGRIP1L, RSPRY1, SHCBP1, SIAH1, SLC7A6, SNTB2, TAT, TK2, TMC7, TRIM72, USP10, USP7, VKORC1, VN1R3, ZNF263, ZNF500

Column: 42003_2023_4683_MOESM7_ESM.xls-Chr16-l_Gene_ID
Caption: for those involved in neurodevelopment and neurodevelopmental and neurological disease (Fig. 1f, Supplementary Data **4**)  Supplementary Data 4
Genes (51): ABAT, ABCC12, ARL2BP, BCKDK, CACNG3, CBLN1, CCNF, CDH8, COQ7, CORO1A, CRAMP1, CRISPLD2, DYNC1LI2, DYNLRB2, E4F1, EIF3C, EIF3CL, ERCC4, ESRP2, FTO, FUS, HAPSTR1, IRF8, ITGAD, ITGAM, MARVELD3, MYLK3, N4BP1, NDRG4, NETO2, NPIPB7, NUP93, PALB2, PARN, PDPR, PRSS21, RANBP10, RGS11, RMI2, RPGRIP1L, RPS15A, SLC7A5, SPG7, SPIRE2, TMEM114, VPS35, VPS4A, XYLT1, ZKSCAN2, ZNF263, ZNF267

Column: 42003_2023_4683_MOESM7_ESM.xls-16-hg19_kgXref_geneSymbol
Caption: for those involved in neurodevelopment and neurodevelopmental and neurological disease (Fig. 1f, Supplementary Data **4**)  Supplementary Data 4
Genes (780): AARS1, ABAT, ABCA3, ABCC1, ABCC11, ABCC12, ABCC6, ACD, ACSF3, ACSM1, ACSM2A, ACSM2B, ACSM3, ACSM5, ADAD2, ADAMTS18, ADAT1, ADCY7, ADCY9, ADGRG1, ADGRG3, ADGRG5, AGRP, AHSP, AKTIP, ALDOA, ALG1, AMDHD2, AMFR, ANKRD11, ANKS3, ANKS4B, ANTKMT, AP1G1, APOBR, APRT, AQP8, ARHGAP17, ARHGDIG, ARL2BP, ARL6IP1, ARMC5, ASPHD1, ATF7IP2, ATMIN, ATP2A1, ATP2C2, ATP6V0C, ATP6V0D1, ATXN1L, ATXN2L, AXIN1, B3GNT9, BAIAP3, BANP, BBS2, BCAR1, BCKDK, BCL7C, BCO1, BEAN1, BFAR, BICDL2, BMERB1, BOLA2, BRD7, BRICD5, C16orf46, C16orf54, C16orf78, C16orf82, C16orf86, C16orf89, C16orf90, C16orf95, C16orf96, C1QTNF8, CA5A, CA7, CACNA1H, CACNG3, CALB2, CAPN15, CAPNS2, CARHSP1, CARMIL2, CASKIN1, CBFA2T3, CBFB, CBLN1, CCDC102A, CCDC154, CCDC78, CCL17, CCL22, CCNF, CCP110, CD19, CD2BP2, CDH1, CDH11, CDH13, CDH15, CDH16, CDH3, CDH5, CDH8, CDIP1, CDIPT, CDK10, CDR2, CDT1, CDYL2, CEMP1, CENPN, CENPT, CEP20, CES1, CES2, CES3, CES4A, CES5A, CETP, CFAP119, CFAP20, CFAP263, CFDP1, CHD9, CHMP1A, CHP2, CHST4, CHST5, CHST6, CHTF18, CHTF8, CIAO2B, CIAO3, CIAPIN1, CIBAR2, CIITA, CKLF, CKLF-CMTM1, CLCN7, CLDN6, CLDN9, CLEC16A, CLEC18A, CLEC18B, CLEC18C, CLEC19A, CLEC3A, CLMB, CLN3, CMC2, CMIP, CMTM1, CMTM2, CMTM3, CMTM4, CMTR2, CNEP1R1, CNGB1, CNOT1, CNTNAP4, COG4, COG7, COG8, COQ7, COQ9, CORO1A, CORO7, CORO7-PAM16, COTL1, COX4I1, COX6A2, CPNE2, CPNE7, CPPED1, CRAMP1, CREBBP, CRISPLD2, CRYM, CSNK2A2, CTCF, CTF1, CTRB1, CTRB2, CTRL, CTU2, CX3CL1, CYB5B, CYBA, CYLD, DBNDD1, DCTN5, DCTPP1, DCUN1D3, DDX19A, DDX19B, DDX28, DECR2, DEF8, DEXI, DHODH, DHX38, DNAAF1, DNAAF8, DNAH3, DNAJA2, DNAJA3, DNASE1, DNASE1L2, DOC2A, DOK4, DPEP1, DPEP2, DPEP3, DRC4, DRC7, DUS2, DYNC1LI2, DYNLRB2, E2F4, E4F1, EARS2, ECI1, EDC4, EEF2K, EEF2KMT, EIF3C, EIF3CL, ELMO3, ELOB, EMC8, EME2, EMP2, ENKD1, ERCC4, ERI2, ERN2, ESRP2, EXOC3L1, EXOSC6, FA2H, FAHD1, FAM234A, FANCA, FBRS, FBXL16, FBXL19, FBXL8, FBXO31, FCSK, FHOD1, FIMP1, FLYWCH1, FLYWCH2, FOXC2, FOXF1, FOXL1, FTO, FUS, GABARAPL2, GALNS, GAN, GCSH, GDE1, GDPD3, GFER, GFOD2, GGA2, GINS2, GINS3, GLG1, GLIS2, GLYR1, GNAO1, GNG13, GNPTG, GOT2, GP2, GPR139, GPRC5B, GPT2, GREP1, GRIN2A, GSE1, GSG1L, GSPT1, GTF3C1, HAGH, HAGHL, HAPSTR1, HAS3, HBA1, HBA2, HBM, HBQ1, HBZ, HCFC1R1, HDIP1, HEATR3, HERPUD1, HIRIP3, HMOX2, HP, HPR, HS3ST2, HS3ST4, HS3ST6, HSBP1, HSD11B2, HSD17B2, HSD3B7, HSDL1, HSF4, HYDIN, IFT140, IFT38, IGFALS, IGH, IGSF6, IL17C, IL21R, IL27, IL32, IL34, IL4R, INO80E, IQCK, IRF8, IRX3, IRX5, IRX6, IST1, ITFG1, ITGAD, ITGAL, ITGAM, ITGAX, ITPRIPL2, JMJD8, JPH3, KARS1, KAT8, KATNB1, KATNIP, KCNG4, KCTD13, KCTD19, KCTD5, KDM8, KIAA0513, KIF22, KIFC3, KLHDC4, KLHL36, KNOP1, KRABD5, KREMEN2, LAT, LCAT, LCMT1, LDAF1, LDHD, LITAF, LMF1, LONP2, LPCAT2, LRRC36, LUC7L, LYRM1, MAF, MAP1LC3B, MAPK3, MAPK8IP3, MARF1, MARVELD3, MATCAP1, MAZ, MBTPS1, MC1R, MCRIP2, MEAK7, MEFV, MEIOB, METRN, METTL22, METTL26, METTL9, MGRN1, MLKL, MLST8, MLYCD, MMP15, MMP2, MMP25, MON1B, MOSMO, MPG, MPHOSPH6, MPV17L, MRPL28, MRPS34, MRTFB, MSLN, MSRB1, MT1A, MT1B, MT1E, MT1F, MT1G, MT1H, MT1M, MT1X, MT2A, MT3, MT4, MTHFSD, MTSS2, MVD, MVP, MYH11, MYL11, MYLK3, N4BP1, NAA60, NAE1, NAGPA, NDE1, NDRG4, NDUFAB1, NDUFB10, NECAB2, NETO2, NFAT5, NFATC2IP, NFATC3, NHERF2, NHLRC4, NIP7, NKD1, NLRC3, NLRC5, NME3, NME4, NMRAL1, NOB1, NOD2, NOL3, NOMO1, NOMO2, NOMO3, NOXO1, NPIPB15, NPIPB3, NPIPB7, NPRL3, NPW, NQO1, NRN1L, NSMCE1, NTAN1, NTHL1, NTN3, NUBP1, NUBP2, NUDT16L1, NUDT21, NUDT7, NUP93, NUPR1, NUTF2, OGFOD1, OR1F1, OR2C1, ORAI3, ORC6, OSGIN1, OTOA, PABPN1L, PAGR1, PALB2, PAM16, PAQR4, PARD6A, PARN, PDF, PDIA2, PDILT, PDP2, PDPK1, PDPR, PDXDC1, PDZD9, PGAP6, PGP, PHAF1, PHKB, PHKG2, PHLPP2, PIEZO1, PIGQ, PKD1, PKD1L2, PKD1L3, PKMYT1, PLA2G10, PLA2G15, PLCG2, PLEKHG4, PLK1, PLLP, PMFBP1, PMM2, POLR2C, POLR3E, POLR3K, PPL, PPP4C, PRDM7, PRKCB, PRM1, PRM2, PRM3, PRMT7, PRR14, PRR35, PRRT2, PRSS21, PRSS22, PRSS27, PRSS33, PRSS36, PRSS41, PRSS53, PRSS54, PRSS8, PSKH1, PSMB10, PSMD7, PSME3IP1, PTX4, PYCARD, PYDC1, QPRT, RAB11FIP3, RAB26, RAB40C, RABEP2, RANBP10, RBBP6, RBFOX1, RBL2, RFWD3, RGS11, RHBDF1, RHBDL1, RHOT2, RIPOR1, RMI2, RNF151, RNF166, RNF40, RNPS1, ROGDI, RPGRIP1L, RPL13, RPL3L, RPS15A, RPS2, RPUSD1, RRAD, RRN3, RSL1D1, RSPRY1, RUSF1, SALL1, SBK1, SCNN1B, SCNN1G, SDR42E1, SEC14L5, SEPHS2, SETD1A, SETD6, SEZ6L2, SF3B3, SGF29, SH2B1, SHCBP1, SHISA9, SIAH1, SLC12A3, SLC12A4, SLC22A31, SLC38A7, SLC38A8, SLC5A11, SLC5A2, SLC6A2, SLC7A5, SLC7A6, SLC7A6OS, SLC9A5, SLX1A, SLX4, SMG1, SMPD3, SNAI3, SNN, SNRNP25, SNTB2, SNX20, SNX29, SOCS1, SOX8, SPATA2L, SPATA33, SPG7, SPIRE2, SPMIP8, SPN, SPNS1, SPSB3, SRCAP, SRL, SRRM2, SSTR5, ST3GAL2, STUB1, STX1B, STX4, SULT1A1, SULT1A2, SULT1A3, SULT1A4, SYCE1L, SYNGR3, SYT17, TAF1C, TANGO6, TAOK2, TAT, TBC1D10B, TBC1D24, TBL3, TBX6, TCF25, TEDC2, TEKT5, TELO2, TENT4B, TERB1, TERF2, TERF2IP, TFAP4, TGFB1I1, THAP11, THOC6, THUMPD1, TIGD7, TK2, TLCD3B, TMC5, TMC7, TMED6, TMEM114, TMEM170A, TMEM186, TMEM204, TMEM208, TMEM219, TMEM231, TNFRSF12A, TNFRSF17, TNP2, TNRC6A, TOX3, TP53TG3, TP53TG3B, TP53TG3D, TPPP3, TPSAB1, TPSB2, TPSD1, TPSG1, TRADD, TRAF7, TRAP1, TRAPPC2L, TRIM72, TSC2, TSNAXIP1, TSR3, TUBB3, TUFM, TVP23A, TXNDC11, TXNL4B, UBALD1, UBE2I, UBFD1, UBN1, UMOD, UNKL, UQCC4, UQCRC2, USB1, USP10, USP31, USP7, UTP4, VAC14, VASN, VAT1L, VKORC1, VN1R3, VPS35, VPS35L, VPS4A, VPS9D1, VWA3A, WASHC1, WDR24, WDR59, WDR90, WFDC1, WFIKKN1, WWOX, WWP2, XPO6, XYLT1, YPEL3, ZC3H18, ZC3H7A, ZCCHC14, ZDHHC1, ZDHHC7, ZFHX3, ZFP1, ZFP90, ZFPM1, ZG16, ZG16B, ZKSCAN2, ZNF174, ZNF19, ZNF200, ZNF205, ZNF213, ZNF23, ZNF263, ZNF267, ZNF276, ZNF319, ZNF423, ZNF469, ZNF48, ZNF500, ZNF597, ZNF598, ZNF629, ZNF646, ZNF668, ZNF688, ZNF689, ZNF747, ZNF75A, ZNF764, ZNF768, ZNF771, ZNF778, ZNF785, ZNF821, ZNF843, ZNRF1, ZP2, ZSCAN10, ZSCAN32

Column: 42003_2023_4683_MOESM7_ESM.xls-Ch17-f_Gene_ID
Caption: for those involved in neurodevelopment and neurodevelopmental and neurological disease (Fig. 1f, Supplementary Data **4**)  Supplementary Data 4
Genes (81): ABCA10, ABR, ACLY, AKAP10, APOH, APPBP2, ARL17A, ATP2A3, B4GALNT2, BCAS3, CAVIN1, CCDC137, CCL8, CDRT15L2, CEP112, CYB561, CYBC1, DNAH17, DYNLL2, EFCAB13, EIF4A3, FBXL20, GAS7, GOSR1, HS3ST3A1, HSF5, IGF2BP1, KRABD2, LASP1NB, LRRC37A3, MED13, METTL16, MKS1, MRPS23, MYH10, MYO1D, NCBP3, NCOR1, NLK, NLRP1, NPEPPS, NPLOC4, NPTX1, OR1D2, PHB1, PITPNC1, PRPF8, PRPSAP2, PTGES3L, RGS9, RND2, RNF112, RPTOR, RSKR, SDF2, SHMT1, SHPK, SLC26A11, SLC35G3, SLC46A1, SLC47A2, SMURF2, SPATA22, SRCIN1, SRSF1, ST6GALNAC1, STAT5B, SYNRG, TAOK1, TBCD, TMEM132E, TOM1L2, TOP3A, TRIM16, TRPV3, UBTF, UTP18, UTS2R, VPS53, YWHAE, ZSWIM7

Column: 42003_2023_4683_MOESM7_ESM.xls-Ch17-l_Gene_ID
Caption: for those involved in neurodevelopment and neurodevelopmental and neurological disease (Fig. 1f, Supplementary Data **4**)  Supplementary Data 4
Genes (83): ABCA10, ABHD15, ACE, ADORA2B, AIPL1, ALDH3A2, APOH, ARL16, ARL17A, ASPA, ATP6V0A1, AXIN2, B4GALNT2, BCAS3, BHLHA9, BRCA1, CAMKK1, CARD14, CCDC42, CCL13, CCT6B, CDRT15L2, CENPV, CRK, CRLF3, CTNS, CUEDC1, DHX40, DHX8, DRC3, DYNLL2, EPOP, FBXO47, FZD2, KRABD2, LPO, LRRC37A, LRRC37A2, MED1, MED9, MRPL45, MTMR4, MXRA7, MYH13, NARF, NCOR1, NOL11, NPEPPS, ODAD4, OR1E1, OR1G1, OR4D1, PPM1D, PRKCA, PRPSAP2, RHBDL3, RNF213, RPL26, RPTOR, RSKR, SDF2, SHMT1, SLC13A2, SLC47A2, SLC4A1, SLFN5, SMG6, SMTNL2, SPECC1, STAT5A, SYNRG, TLCD2, TLCD3A, TMEM98, TMUB2, TOP3A, TRPV1, TSPAN10, TTC19, USP22, ZNF286A, ZNF594, ZNF750
